Source: Rummagene, which extracts columns of genes from supplementary tables. Genes are given as human symbols even where the study used another organism, and not in the table's order.

Genes (16): ACE, ADA, ADIPOQ, ADRB3, CRP, CSRP1, ESR1, HP, IGFBP1, INS, LEPR, MBL2, PLAT, SHBG, TGFB1, TNF
Column: 1752-0509-9-S2-S4.nxml--Gene_name
Caption: case-control, family-based, and meta-analyses studies, which we conducted using the HuGE Navigator, revealed that **1**  Statistics of gene-disease associations for PE, DM, GD and Ob obtained with the HuGE NavigatorACEADAADIPOQADRB3CRPCSRP1ESR1HPIGFBP1INSLEPRMBL2PLATSHBGTGFB1TNFA

Paper: PMC4407242
